Paper: PMC10725030
Gene lists read by software from the paper's tables and supplementary files (Rummagene). Names were converted to human gene symbols, whatever the organism studied; row order is not kept.

Column: 40478_2023_1677_MOESM3_ESM.xlsx-DEG_3D_compared_to_2D-gene_id
Caption: Elucidating the differences between the two cell culture models (2D and **3**)  Additional file 3. List of significantly deregulated genes (DEG) between 3D and 2D, 3D and Tissue and 2D and Tissue
Genes (1343): AADACL4, ABCA1, ABCA10, ABCG1, ABHD2, ABI3, ABTB3, ACADSB, ACE, ACKR1, ACKR4, ACOT12, ACP3, ACP5, ACSBG2, ACTA2, ACTG2, ACVR1, ACVRL1, ADAM21, ADAM23, ADAM28, ADAM8, ADAMTS1, ADAMTS10, ADAMTS14, ADAMTS4, ADAMTS9, ADARB1, ADCY2, ADGRD1, ADGRF4, ADGRG4, ADH1B, ADRA1D, ADRA2C, ADRB2, ADTRP, AEBP1, AGER, AHR, AICDA, AIF1L, AJUBA, AK5, AKAP19, AKNA, AKR1C1, AKR1C2, ALCAM, ALDH1A3, ALDH5A1, ALDOC, ALKAL1, ALKAL2, ALOX5, ALPK2, ALS2CL, AMOTL2, AMPH, ANAPC13, ANGPT1, ANGPT2, ANGPTL2, ANGPTL4, ANGPTL6, ANKEF1, ANKH, ANKRD1, ANKRD30B, ANKRD33B, ANKRD34B, ANKRD34C, ANKRD37, ANKRD45, ANLN, ANO2, ANPEP, ANXA3, ANXA8, ANXA8L1, ANXA9, AOX1, AP1M2, AP1S3, APCDD1L, APLNR, APOA1, APOBEC3B, APOBR, APOC1, APOD, APOE, APOL4, AQP1, AQP3, ARAP3, ARC, ARHGAP22, ARHGAP29, ARHGAP44, ARHGAP6, ARHGEF16, ARHGEF2, ARHGEF28, ARHGEF40, ARID5B, ARL4A, ARL4C, ARNT2, ARSI, ARSJ, ART4, ASB5, ASGR1, ASIC3, ASPN, ATAD2, ATG16L2, ATOH8, ATP1A2, ATP2A3, ATP6V0A4, ATP6V0D2, ATP6V0E2, ATP8B1, ATRNL1, ATXN7L2, AVIL, AZIN2, B3GNT5, B4GALNT1, B4GALNT3, BAALC, BAMBI, BANK1, BCAM, BCHE, BCL11B, BCL2L11, BCL3, BCL6B, BCO1, BDNF, BEST1, BEST3, BEX1, BFSP1, BGN, BHLHE40, BICDL2, BIRC5, BMF, BMP1, BMP2, BMP4, BMP8A, BPI, BPIFA2, BRIP1, BST1, BTG1, BTLA, C1QTNF1, C1QTNF2, C1QTNF6, C1orf198, C3orf80, C4BPB, C4orf46, C5AR1, C7, CA2, CAB39L, CABLES1, CACNA1E, CACNA1G, CACNB4, CADM4, CADPS, CALD1, CAMK1G, CAMK2A, CAP2, CATIP, CAVIN2, CBLN4, CCDC148, CCDC154, CCDC184, CCDC190, CCDC3, CCDC33, CCDC57, CCDC74A, CCDC81, CCDC85A, CCDC9B, CCL13, CCL17, CCL22, CCL24, CCL8, CCN1, CCN2, CCN5, CCNA1, CD1D, CD2, CD200R1, CD226, CD244, CD247, CD276, CD300A, CD300C, CD300LB, CD3E, CD3G, CD5, CD6, CD72, CD82, CD8A, CD8B, CDA, CDC45, CDC6, CDH1, CDH23, CDH8, CDK1, CDK18, CDK5R2, CDKN2C, CDKN3, CEACAM4, CEACAM6, CELF2, CELF5, CEMIP, CENPM, CENPU, CEP55, CES3, CFAP47, CFAP54, CFAP57, CFAP65, CFH, CFL2, CFP, CGN, CHGB, CHRD, CHRM1, CHRNA6, CHRNA9, CHRNB3, CHRNB4, CHST11, CHST2, CHST6, CIMIP2B, CITED2, CKAP2, CLCA2, CLCNKA, CLCNKB, CLDN1, CLDN14, CLEC10A, CLEC3B, CLGN, CLIC3, CLIP4, CLMB, CLN3, CLTB, CLXN, CMKLR1, CNGA3, CNKSR3, CNTN1, CNTN3, CNTN5, COBLL1, COL11A1, COL12A1, COL14A1, COL15A1, COL18A1, COL1A1, COL20A1, COL22A1, COL23A1, COL26A1, COL28A1, COL4A3, COL4A4, COL5A1, COL5A3, COL6A2, COL6A3, COL8A1, COLGALT2, CORO2B, COXFA4L2, CPA1, CPA2, CPA4, CPA5, CPNE6, CPXM1, CREG2, CRIM1, CRIP1, CRNN, CRTAM, CRYAB, CRYBG1, CRYBG2, CSF1R, CSF2RA, CSF3R, CSRNP1, CST7, CTAGE1, CTHRC1, CTIF, CTNNAL1, CTSB, CTSW, CXCL16, CXCR3, CXCR4, CXCR5, CXXC4, CYGB, CYP26B1, CYP27A1, CYP27B1, CYP2S1, CYP2U1, CYP2W1, CYP4B1, CYP4X1, DAB1, DAPK1, DBX2, DCAF4L1, DCHS1, DCSTAMP, DDAH1, DDIT4, DDN, DEFB1, DENND2A, DEPDC1, DIAPH3, DIO2, DIRAS3, DKK1, DKK2, DLGAP5, DLX1, DLX3, DMD, DNAH8, DNAI1, DNAI7, DNAJC6, DNASE1L3, DOK7, DOP1A, DRAM1, DRAXIN, DRC9, DRD1, DSC2, DSTN, DTX1, DTX4, DUOXA1, DUSP15, DUSP4, DUSP6, ECM1, ECRG4, EDARADD, EDN1, EDN2, EDNRB, EEPD1, EFCAB12, EFEMP1, EFHD1, EFNB1, EGR1, EGR2, EGR3, EGR4, ELANE, ELAPOR2, ELF3, ELFN1, ELN, EMILIN1, ENOX1, ENTREP2, EPB41L4B, EPHB1, EPHB2, EPHB3, EPHB6, EPN3, EPPK1, EPS8L2, ERBB3, ERC2, ERCC6, ERCC6L, ERICH5, ERMN, ERRFI1, ESCO2, ETV4, EXTL1, F10, F13A1, F2R, F2RL1, FADS2, FAIM2, FAM124A, FAM167B, FAM181B, FAM20A, FAM20C, FAM216B, FAM78B, FAM81A, FANCB, FAP, FASLG, FBLN5, FBLN7, FBP1, FBXL2, FBXO24, FBXO43, FCRLA, FCRLB, FES, FGF1, FGF14, FGF17, FGF2, FGF22, FGFBP1, FGR, FHL1, FHL2, FHL3, FIBIN, FIGN, FILIP1, FILIP1L, FLVCR2, FMN2, FMNL3, FN1, FNDC5, FOLH1, FOXA2, FOXE1, FOXF1, FOXP3, FOXS1, FRAS1, FREM3, FRMPD3, FRRS1L, FST, FSTL1, FURIN, FUT7, FYB2, FZD8, GABRA5, GAD1, GAL, GAL3ST3, GAL3ST4, GALNT1, GALNT12, GALNT14, GALNT3, GALNT9, GAP43, GAPT, GAS2L2, GCNT4, GDA, GDAP1L1, GDF10, GFAP, GFI1, GFPT2, GFRA1, GGH, GHR, GIMD1, GIPC2, GIPC3, GJA5, GJB2, GJD3, GK3, GKAP1, GKN2, GLI1, GLIPR1, GLP2R, GLRB, GMNC, GNA14, GNLY, GOLGA8M, GPAT3, GPC1, GPC2, GPC6, GPLD1, GPR153, GPR162, GPR183, GPR35, GPR37L1, GPR82, GPRC5A, GPRC5D, GPRIN2, GRAMD2A, GRAMD2B, GRHL3, GRIA1, GRIN2D, GSG1, GSTA1, GTSE1, GUCA1A, GUCY1B1, GZMA, GZMB, GZMM, H1-2, H3C10, HACD1, HAS1, HAS3, HEATR4, HEY1, HEYL, HGFAC, HIC1, HIF3A, HIGD1B, HIVEP3, HKDC1, HLA-DOA, HMGCS1, HOGA1, HOXA2, HPS5, HPX, HS3ST3A1, HSBP1L1, HSD17B6, HSPA2, HSPA4L, HSPB3, HSPB7, HTRA1, HTRA3, IER2, IER5L, IFI30, IFITM10, IFNLR1, IGDCC3, IGFBP4, IGFBP6, IGFL2, IGSF23, IL17D, IL18, IL1RN, IL20RA, IL27RA, IL2RB, IL33, IL34, IL36R, IL4R, INAFM1, INAVA, INHBE, INMT, INPP4B, INSIG1, IP6K3, IRAG1, IRF4, ISG20, ISLR, ISLR2, ITGA10, ITGA5, ITGA9, ITGAX, ITGB3, ITGB7, ITGBL1, ITIH3, ITIH5, ITK, ITLN1, ITLN2, ITM2A, ITPKA, JAG2, JARID2, JPH2, JPH4, JUN, JUNB, KANK4, KAZALD1, KCNC4, KCND1, KCND3, KCNE3, KCNG1, KCNH3, KCNIP1, KCNJ14, KCNK3, KCNMB4, KCNN3, KCNN4, KCNQ4, KCNT2, KCTD15, KCTD16, KCTD20, KCTD4, KDM6B, KDR, KIAA1755, KIAA2012, KIF11, KIF20A, KIF21B, KIF23, KIF25, KIF2C, KIRREL3, KISS1, KIT, KLF10, KLF15, KLF2, KLF7, KLHDC7A, KLHL29, KLHL30, KLK14, KLK5, KRT3, KRT33B, KRT4, KRT7, KRT72, KRT79, KRT80, KRT86, KRTAP1-5, LAG3, LAPTM5, LAT, LATS2, LCNL1, LDLR, LDLRAD4, LDLRAP1, LEF1, LEPR, LGALSL, LGI1, LGI3, LGR4, LHX4, LILRB3, LIMCH1, LIMD2, LINGO3, LIPG, LIPH, LMO3, LMO7, LMOD1, LOXL2, LOXL4, LPL, LRP1, LRRC15, LRRC2, LRRC7, LRRK1, LSP1, LTBP1, LTBP2, LTF, LTK, LXN, LY6K, LY75, LYG1, LYPD1, LYPD6B, MACIR, MAGED4B, MALL, MAMDC2, MAMDC4, MANSC1, MAOB, MAP1LC3C, MAP2, MAP3K7CL, MAP4K1, MAP4K4, MAPK13, MAPK15, MARCKSL1, MATCAP1, MATK, MATN2, MB, MCCC1, MDFI, MEDAG, MEGF6, MEI4, MEOX2, MERTK, MFAP5, MGARP, MGAT5B, MGLL, MID1, MMP13, MMP14, MMP25, MMP28, MMP7, MPP4, MPP7, MPZ, MRGPRF, MROH2A, MRPS24, MRPS6, MS4A12, MT2A, MTFP1, MTMR10, MTSS2, MUC12, MUSK, MXRA5, MYADM, MYBL1, MYBPC2, MYCL, MYCT1, MYEF2, MYL12A, MYL4, MYL9, MYO15B, MYO16, MYO1B, MYO1F, MYO7B, MYO9B, MYOCD, MYOZ2, MYPN, MYRIP, NAALADL2, NABP1, NANOS1, NATD1, NBPF20, NCAPG, NDFIP2, NDRG2, NEBL, NECTIN1, NECTIN4, NEDD4L, NEDD9, NEGR1, NEIL3, NEK10, NEK7, NES, NEXN, NFASC, NFATC2, NGEF, NGF, NHERF2, NIPAL3, NKAIN4, NKG7, NLGN1, NLRP10, NLRP6, NMT2, NMU, NOTCH1, NOTCH3, NOTCH4, NPAS1, NPIPB11, NPM2, NPPB, NPPC, NPR3, NPY4R, NPY4R2, NR1D1, NR4A3, NRARP, NREP, NRG3, NRIP1, NRP1, NRP2, NRXN2, NRXN3, NSG2, NT5C2, NTRK1, NTSR1, NUAK1, NUAK2, NUF2, NXPH4, OCIAD2, OCSTAMP, ODAD2, OIP5, OLFM4, OLR1, OMD, OR10A3, OR10A6, OR2I1, ORC6, OSBPL6, OSGIN2, OSR2, OTOGL, OXTR, P2RY1, P2RY10, P3H2, P4HA3, PACSIN3, PADI1, PALLD, PAMR1, PAPPA2, PARD3B, PAWR, PCDH1, PCDH19, PCDH7, PCDHA12, PCDHB13, PCDHGB7, PCDHGC3, PCDHGC5, PCGF5, PCLAF, PCOLCE, PCSK1, PCSK6, PDE1A, PDE1B, PDE1C, PDE2A, PDE5A, PDGFA, PDGFD, PDGFRL, PDK3, PDK4, PDZD7, PDZK1IP1, PEA15, PEAK3, PER1, PERP, PGBD5, PGBDF, PHACTR2, PHC2, PHLDB1, PHOSPHO1, PI15, PITPNC1, PITPNM2, PIWIL4, PKD1L2, PKD2, PKNOX2, PKP4, PLA2G1B, PLA2G4A, PLA2G7, PLAAT1, PLAAT3, PLAUR, PLCB4, PLCD3, PLCH2, PLCXD2, PLD6, PLEKHG1, PLEKHG2, PLK2, PLPP3, PLPP4, PLS1, PLSCR4, PLTP, PLXDC1, PLXDC2, PLXNA4, PLXNB1, PM20D2, PMEPA1, PODN, POLQ, PPARD, PPARGC1B, PPFIBP2, PPIL6, PPL, PPM1E, PPM1H, PPP1R16B, PPP1R1B, PPP1R3C, PPP1R9A, PPP2R2B, PPP4R4, PRAM1, PRCD, PRF1, PRKAG2, PRKCH, PRKG2, PRMT2IP, PRPS1, PRR16, PRR33, PRSS12, PRSS22, PRSS53, PSD, PSG1, PSG2, PSG4, PSG5, PSG6, PSG9, PTCHD1, PTCRA, PTGDR, PTPRN, PTPRQ, PVR, QRICH2, RAB17, RAB20, RAB39B, RAB3B, RAB7B, RAET1E, RALGPS2, RAMP1, RANGAP1, RARRES1, RASAL1, RASGRF1, RASL11B, RASL12, RASSF10, RASSF7, RAVER2, RBM24, RBMS2, RBP1, RCAN1, RCAN2, RCOR2, RDH5, RDH8, RDM1, RECK, RERG, REXO5, RFX2, RFX8, RGS1, RGS17, RGS2, RGS20, RGS5, RGS7, RGS9, RHBDF2, RHOB, RHOH, RIMKLB, RIMS1, RIPOR2, RIPOR3, RMND1, RND3, RNF122, RNF125, RNF128, RNF141, RNF144A, RNF182, RTKN, RTKN2, RTL9, RTN2, RUNDC3A, RUNX1, RUNX2, RUNX3, RXFP1, RXFP4, S1PR3, S1PR5, SAA1, SACK1B, SAMD12, SAMD4A, SATB1, SAV1, SBSPON, SCG3, SCG5, SCIMP, SCML2, SCN11A, SCNN1A, SCRG1, SCRN1, SCRT1, SDS, SEC14L2, SECTM1, SEMA3C, SEMA3F, SEMA4B, SEMA4C, SEMA6B, SEMA7A, SERAC1, SERPINA12, SERPINB3, SERPINB4, SERPIND1, SERPINH1, SERPINI1, SFRP1, SFRP2, SFXN5, SH2D2A, SH2D4A, SH2D5, SHC4, SHCBP1, SHROOM2, SHROOM3, SHROOM4, SIGLEC12, SIGLEC15, SIGLEC8, SIRPG, SKIL, SKP2, SLC11A1, SLC12A2, SLC18A3, SLC1A7, SLC20A1, SLC22A3, SLC22A5, SLC25A10, SLC25A4, SLC28A3, SLC29A3, SLC2A12, SLC35G1, SLC37A2, SLC38A4, SLC43A2, SLC51B, SLC5A3, SLC5A9, SLC6A1, SLC6A12, SLC7A2, SLC7A4, SLC7A8, SLC9A4, SLCO1A2, SLCO4C1, SLFNL1, SLIT3, SLITRK6, SMAD6, SMIM10, SMIM3, SMOC2, SMOX, SMURF2, SNAI1, SNAI2, SNAPC1, SNTB1, SOAT2, SORCS2, SORL1, SOX4, SOX8, SOX9, SPAG5, SPARCL1, SPHK1, SPINT1, SPRED2, SPRED3, SPRY4, SPSB4, SPTB, SPX, SQLE, SSBP3, SSC5D, ST14, ST3GAL1, ST3GAL2, ST6GAL2, ST6GALNAC3, ST6GALNAC6, ST8SIA3, STAC, STAC2, STAR, STARD13, STARD4, STAT1, STC2, STIMATE-MUSTN1, STK32B, STK33, STRA6, STUM, STX1A, SUGCT, SULT1B1, SUSD4, SVEP1, SYDE2, SYN1, SYNC, SYNDIG1L, SYNE1, SYNPO, SYNPO2, SYP, SYT1, SYT15, SYT15B, SYT16, SYT5, SYT7, TAGLN, TAGLN3, TAL2, TBATA, TBX21, TBX3, TBXAS1, TCF7, TCHH, TCIM, TCN1, TDO2, TDRD1, TDRD6, TENT5B, TESMIN, TET3, TFPI2, TFRC, TGFB1, TGFB3, TGFBR3, TGM1, THBS1, THSD7B, THY1, TIAM1, TIE1, TIMP1, TINAGL1, TIPE3, TK1, TLE3, TLE4, TLL1, TLR4, TM4SF1, TM4SF18, TM4SF4, TMC1, TMCC3, TMEM100, TMEM106C, TMEM130, TMEM139, TMEM154, TMEM158, TMEM163, TMEM178B, TMEM237, TMEM26, TMEM270, TMEM38A, TMEM40, TMEM51, TMEM91, TMEM97, TMPRSS7, TMSB15A, TNFRSF11B, TNFRSF4, TNFSF11, TNFSF18, TNN, TNNC1, TNNT2, TNS1, TNS2, TOP2A, TOX, TPBGL, TPM1, TPX2, TRARG1, TREH, TRIB1, TRIL, TRIM29, TRIM37, TRIM59, TRIM67, TRIM9, TRMT9B, TRPC3, TRPC4, TRPC6, TSC22D1, TSC22D3, TSKU, TSPAN15, TSPAN8, TTPA, TTYH2, TUB, TUBA4A, TUBB2B, TUBB3, TUFT1, TXNDC16, TXNRD1, UGCG, UNC13A, UNC5B, UPK3B, USP53, UTS2B, VASH1, VCAN, VDR, VEGFA, VGLL3, VPS13A, VSNL1, WARS1, WEE1, WFDC10B, WNT2, WNT7A, XCL2, XYLT1, ZAP70, ZBED2, ZDHHC23, ZMYND15, ZNF33B, ZNF366, ZNF385A, ZNF396, ZNF469, ZNF474, ZNF697, ZNF703, ZWINT

Column: 40478_2023_1677_MOESM3_ESM.xlsx-DEG_3D_compared_to_2D-gene_name
Caption: Elucidating the differences between the two cell culture models (2D and **3**)  Additional file 3. List of significantly deregulated genes (DEG) between 3D and 2D, 3D and Tissue and 2D and Tissue
Genes (1346): AADACL4, ABCA1, ABCA10, ABCG1, ABHD2, ABI3, ABTB3, ACADSB, ACE, ACKR1, ACKR4, ACOT12, ACP3, ACP5, ACSBG2, ACTA2, ACTG2, ACVR1, ACVRL1, ADAM21, ADAM23, ADAM28, ADAM8, ADAMTS1, ADAMTS10, ADAMTS14, ADAMTS4, ADAMTS9, ADARB1, ADCY2, ADGRD1, ADGRF4, ADGRG4, ADH1B, ADRA1D, ADRA2C, ADRB2, ADTRP, AEBP1, AGER, AHR, AICDA, AIF1L, AJUBA, AK5, AKAP19, AKNA, AKR1C1, AKR1C2, ALCAM, ALDH1A3, ALDH5A1, ALDOC, ALKAL1, ALKAL2, ALOX5, ALPK2, ALS2CL, AMOTL2, AMPH, ANAPC13, ANGPT1, ANGPT2, ANGPTL2, ANGPTL4, ANGPTL6, ANKEF1, ANKH, ANKRD1, ANKRD30B, ANKRD33B, ANKRD34B, ANKRD34C, ANKRD37, ANKRD45, ANLN, ANO2, ANPEP, ANXA3, ANXA8, ANXA8L1, ANXA9, AOX1, AP1M2, AP1S3, APCDD1L, APLNR, APOA1, APOBEC3B, APOBR, APOC1, APOD, APOE, APOL4, AQP1, AQP3, ARAP3, ARC, ARHGAP22, ARHGAP29, ARHGAP44, ARHGAP6, ARHGEF16, ARHGEF2, ARHGEF28, ARHGEF40, ARID5B, ARL4A, ARL4C, ARNT2, ARSI, ARSJ, ART4, ASB5, ASGR1, ASIC3, ASPN, ATAD2, ATG16L2, ATOH8, ATP1A2, ATP2A3, ATP6V0A4, ATP6V0D2, ATP6V0E2, ATP8B1, ATRNL1, ATXN7L2, AVIL, AZIN2, B3GNT5, B4GALNT1, B4GALNT3, BAALC, BAMBI, BANK1, BCAM, BCHE, BCL11B, BCL2L11, BCL3, BCL6B, BCO1, BDNF, BEST1, BEST3, BEX1, BFSP1, BGN, BHLHE40, BICDL2, BIRC5, BMF, BMP1, BMP2, BMP4, BMP8A, BPI, BPIFA2, BRIP1, BST1, BTG1, BTLA, C1QTNF1, C1QTNF2, C1QTNF6, C1orf198, C3orf80, C4BPB, C4orf46, C5AR1, C7, CA2, CAB39L, CABLES1, CACNA1E, CACNA1G, CACNB4, CADM4, CADPS, CALD1, CAMK1G, CAMK2A, CAP2, CATIP, CAVIN2, CBLN4, CCDC148, CCDC154, CCDC184, CCDC190, CCDC3, CCDC33, CCDC57, CCDC74A, CCDC81, CCDC85A, CCDC9B, CCL13, CCL17, CCL22, CCL24, CCL8, CCN1, CCN2, CCN5, CCNA1, CD1D, CD2, CD200R1, CD226, CD244, CD247, CD276, CD300A, CD300C, CD300LB, CD3E, CD3G, CD5, CD6, CD72, CD82, CD8A, CD8B, CDA, CDC45, CDC6, CDH1, CDH23, CDH8, CDK1, CDK18, CDK5R2, CDKN2C, CDKN3, CEACAM4, CEACAM6, CELF2, CELF5, CEMIP, CENPM, CENPU, CEP55, CES3, CFAP47, CFAP54, CFAP57, CFAP65, CFH, CFL2, CFP, CGN, CHGB, CHRD, CHRM1, CHRNA6, CHRNA9, CHRNB3, CHRNB4, CHST11, CHST2, CHST6, CIMIP2B, CITED2, CKAP2, CLCA2, CLCNKA, CLCNKB, CLDN1, CLDN14, CLEC10A, CLEC3B, CLGN, CLIC3, CLIP4, CLMB, CLN3, CLTB, CLXN, CMKLR1, CNGA3, CNKSR3, CNTN1, CNTN3, CNTN5, COBLL1, COL11A1, COL12A1, COL14A1, COL15A1, COL18A1, COL1A1, COL20A1, COL22A1, COL23A1, COL26A1, COL28A1, COL4A3, COL4A4, COL5A1, COL5A3, COL6A2, COL6A3, COL8A1, COLGALT2, CORO2B, COXFA4L2, CPA1, CPA2, CPA4, CPA5, CPNE6, CPXM1, CREG2, CRIM1, CRIP1, CRNN, CRTAM, CRYAB, CRYBG1, CRYBG2, CSF1R, CSF2RA, CSF3R, CSRNP1, CST7, CTAGE1, CTHRC1, CTIF, CTNNAL1, CTSB, CTSW, CXCL16, CXCR3, CXCR4, CXCR5, CXXC4, CYB561D2, CYGB, CYP26B1, CYP27A1, CYP27B1, CYP2D7, CYP2S1, CYP2U1, CYP2W1, CYP4B1, CYP4X1, DAB1, DAPK1, DBX2, DCAF4L1, DCHS1, DCSTAMP, DDAH1, DDIT4, DDN, DEFB1, DENND2A, DEPDC1, DIAPH3, DIO2, DIRAS3, DKK1, DKK2, DLGAP5, DLX1, DLX3, DMD, DNAH8, DNAI1, DNAI7, DNAJC6, DNASE1L3, DOK7, DOP1A, DRAM1, DRAXIN, DRC9, DRD1, DSC2, DSTN, DTX1, DTX4, DUOXA1, DUSP15, DUSP4, DUSP6, ECM1, ECRG4, EDARADD, EDN1, EDN2, EDNRB, EEPD1, EFCAB12, EFEMP1, EFHD1, EFNB1, EGR1, EGR2, EGR3, EGR4, ELANE, ELAPOR2, ELF3, ELFN1, ELN, EMILIN1, ENOX1, ENTREP2, EPB41L4B, EPHB1, EPHB2, EPHB3, EPHB6, EPN3, EPPK1, EPS8L2, ERBB3, ERC2, ERCC6, ERCC6L, ERICH5, ERMN, ERRFI1, ESCO2, ETV4, EXTL1, F10, F13A1, F2R, F2RL1, FADS2, FAIM2, FAM124A, FAM167B, FAM181B, FAM20A, FAM20C, FAM216B, FAM78B, FAM81A, FANCB, FAP, FASLG, FBLN5, FBLN7, FBP1, FBXL2, FBXO24, FBXO43, FCRLA, FCRLB, FES, FGF1, FGF14, FGF17, FGF2, FGF22, FGFBP1, FGR, FHL1, FHL2, FHL3, FIBIN, FIGN, FILIP1, FILIP1L, FLVCR2, FMN2, FMNL3, FN1, FNDC5, FOLH1, FOXA2, FOXE1, FOXF1, FOXP3, FOXS1, FRAS1, FREM3, FRMPD3, FRRS1L, FST, FSTL1, FURIN, FUT7, FYB2, FZD8, GABRA5, GAD1, GAL, GAL3ST3, GAL3ST4, GALNT1, GALNT12, GALNT14, GALNT3, GALNT9, GAP43, GAPT, GAS2L2, GCNT4, GDA, GDAP1L1, GDF10, GFAP, GFI1, GFPT2, GFRA1, GGH, GHR, GIMD1, GIPC2, GIPC3, GJA5, GJB2, GJD3, GK3, GKAP1, GKN2, GLI1, GLIPR1, GLP2R, GLRB, GMNC, GNA14, GNLY, GOLGA8M, GPAT3, GPC1, GPC2, GPC6, GPLD1, GPR153, GPR162, GPR183, GPR35, GPR37L1, GPR82, GPRC5A, GPRC5D, GPRIN2, GRAMD2A, GRAMD2B, GRHL3, GRIA1, GRIN2D, GSG1, GSTA1, GTSE1, GUCA1A, GUCY1B1, GZMA, GZMB, GZMM, H1-2, H3C10, HACD1, HAS1, HAS3, HEATR4, HEY1, HEYL, HGFAC, HIC1, HIF3A, HIGD1B, HIVEP3, HKDC1, HLA-DOA, HMGCS1, HOGA1, HOXA2, HPS5, HPX, HS3ST3A1, HSBP1L1, HSD17B6, HSPA2, HSPA4L, HSPB3, HSPB7, HTRA1, HTRA3, IER2, IER5L, IFI30, IFITM10, IFNLR1, IGDCC3, IGFBP4, IGFBP6, IGFL2, IGSF23, IL17D, IL18, IL1RN, IL20RA, IL27RA, IL2RB, IL33, IL34, IL36R, IL4R, INAFM1, INAVA, INHBE, INMT, INPP4B, INSIG1, IP6K3, IRAG1, IRF4, ISG20, ISLR, ISLR2, ITGA10, ITGA5, ITGA9, ITGAX, ITGB3, ITGB7, ITGBL1, ITIH3, ITIH5, ITK, ITLN1, ITLN2, ITM2A, ITPKA, JAG2, JARID2, JPH2, JPH4, JUN, JUNB, KANK4, KAZALD1, KCNC4, KCND1, KCND3, KCNE3, KCNG1, KCNH3, KCNIP1, KCNJ14, KCNK3, KCNMB4, KCNN3, KCNN4, KCNQ4, KCNT2, KCTD15, KCTD16, KCTD20, KCTD4, KDM6B, KDR, KIAA1755, KIAA2012, KIF11, KIF20A, KIF21B, KIF23, KIF25, KIF2C, KIRREL3, KISS1, KIT, KLF10, KLF15, KLF2, KLF7, KLHDC7A, KLHL29, KLHL30, KLK14, KLK5, KRT3, KRT33B, KRT4, KRT7, KRT72, KRT79, KRT80, KRT86, KRTAP1-5, LAG3, LAPTM5, LAT, LATS2, LCNL1, LDLR, LDLRAD4, LDLRAP1, LEF1, LEPR, LGALSL, LGI1, LGI3, LGR4, LHX4, LILRB3, LIMCH1, LIMD2, LINGO3, LIPG, LIPH, LMO3, LMO7, LMOD1, LOXL2, LOXL4, LPL, LRP1, LRRC15, LRRC2, LRRC7, LRRK1, LSP1, LTBP1, LTBP2, LTF, LTK, LXN, LY6K, LY75, LYG1, LYPD1, LYPD6B, MACIR, MAGED4B, MALL, MAMDC2, MAMDC4, MANSC1, MAOB, MAP1LC3C, MAP2, MAP3K7CL, MAP4K1, MAP4K4, MAPK13, MAPK15, MARCKSL1, MATCAP1, MATK, MATN2, MB, MCCC1, MDFI, MEDAG, MEGF6, MEI4, MEOX2, MERTK, MFAP5, MGARP, MGAT5B, MGLL, MID1, MMP13, MMP14, MMP25, MMP28, MMP7, MPP4, MPP7, MPZ, MRGPRF, MROH2A, MRPS24, MRPS6, MS4A12, MT2A, MTFP1, MTMR10, MTSS2, MUC12, MUSK, MXRA5, MYADM, MYBL1, MYBPC2, MYCL, MYCT1, MYEF2, MYL12A, MYL4, MYL9, MYO15B, MYO16, MYO1B, MYO1F, MYO7B, MYO9B, MYOCD, MYOZ2, MYPN, MYRIP, NAALADL2, NABP1, NANOS1, NATD1, NBPF20, NCAPG, NCOR2, NDFIP2, NDRG2, NEBL, NECTIN1, NECTIN4, NEDD4L, NEDD9, NEGR1, NEIL3, NEK10, NEK7, NES, NEXN, NFASC, NFATC2, NGEF, NGF, NHERF2, NIPAL3, NKAIN4, NKG7, NLGN1, NLRP10, NLRP6, NMT2, NMU, NOTCH1, NOTCH3, NOTCH4, NPAS1, NPIPB11, NPM2, NPPB, NPPC, NPR3, NPY4R, NPY4R2, NR1D1, NR4A3, NRARP, NREP, NRG3, NRIP1, NRP1, NRP2, NRXN2, NRXN3, NSG2, NT5C2, NTRK1, NTSR1, NUAK1, NUAK2, NUF2, NXPH4, OCIAD2, OCSTAMP, ODAD2, OIP5, OLFM4, OLR1, OMD, OR10A3, OR10A6, OR2I1, ORC6, OSBPL6, OSGIN2, OSR2, OTOGL, OXTR, P2RY1, P2RY10, P3H2, P4HA3, PACSIN3, PADI1, PALLD, PAMR1, PAPPA2, PARD3B, PAWR, PCDH1, PCDH19, PCDH7, PCDHA12, PCDHB13, PCDHGB7, PCDHGC3, PCDHGC5, PCGF5, PCLAF, PCOLCE, PCSK1, PCSK6, PDE1A, PDE1B, PDE1C, PDE2A, PDE5A, PDGFA, PDGFD, PDGFRL, PDK3, PDK4, PDZD7, PDZK1IP1, PEA15, PEAK3, PER1, PERP, PGBD5, PGBDF, PHACTR2, PHC2, PHLDB1, PHOSPHO1, PI15, PITPNC1, PITPNM2, PIWIL4, PKD1L2, PKD2, PKNOX2, PKP4, PLA2G1B, PLA2G4A, PLA2G7, PLAAT1, PLAAT3, PLAUR, PLCB4, PLCD3, PLCH2, PLCXD2, PLD6, PLEKHG1, PLEKHG2, PLK2, PLPP3, PLPP4, PLS1, PLSCR4, PLTP, PLXDC1, PLXDC2, PLXNA4, PLXNB1, PM20D2, PMEPA1, PODN, POLQ, PPARD, PPARGC1B, PPFIBP2, PPIL6, PPL, PPM1E, PPM1H, PPP1R16B, PPP1R1B, PPP1R3C, PPP1R9A, PPP2R2B, PPP4R4, PRAM1, PRCD, PRF1, PRKAG2, PRKCH, PRKG2, PRMT2IP, PRPS1, PRR16, PRR33, PRSS12, PRSS22, PRSS53, PSD, PSG1, PSG2, PSG4, PSG5, PSG6, PSG9, PTCHD1, PTCRA, PTGDR, PTPRN, PTPRQ, PVR, QRICH2, RAB17, RAB20, RAB39B, RAB3B, RAB7B, RAET1E, RALGPS2, RAMP1, RANGAP1, RARRES1, RASAL1, RASGRF1, RASL11B, RASL12, RASSF10, RASSF7, RAVER2, RBM24, RBMS2, RBP1, RCAN1, RCAN2, RCOR2, RDH5, RDH8, RDM1, RECK, RERG, REXO5, RFX2, RFX8, RGS1, RGS17, RGS2, RGS20, RGS5, RGS7, RGS9, RHBDF2, RHOB, RHOH, RIMKLB, RIMS1, RIPOR2, RIPOR3, RMND1, RND3, RNF122, RNF125, RNF128, RNF141, RNF144A, RNF182, RTKN, RTKN2, RTL9, RTN2, RUNDC3A, RUNX1, RUNX2, RUNX3, RXFP1, RXFP4, S1PR3, S1PR5, SAA1, SACK1B, SAMD12, SAMD4A, SATB1, SAV1, SBSPON, SCG3, SCG5, SCIMP, SCML2, SCN11A, SCNN1A, SCRG1, SCRN1, SCRT1, SDS, SEC14L2, SECTM1, SEMA3C, SEMA3F, SEMA4B, SEMA4C, SEMA6B, SEMA7A, SERAC1, SERPINA12, SERPINB3, SERPINB4, SERPIND1, SERPINH1, SERPINI1, SFRP1, SFRP2, SFXN5, SH2D2A, SH2D4A, SH2D5, SHC4, SHCBP1, SHROOM2, SHROOM3, SHROOM4, SIGLEC12, SIGLEC15, SIGLEC5, SIGLEC8, SIRPG, SKIL, SKP2, SLC11A1, SLC12A2, SLC18A3, SLC1A7, SLC20A1, SLC22A3, SLC22A5, SLC25A10, SLC25A4, SLC28A3, SLC29A3, SLC2A12, SLC35G1, SLC37A2, SLC38A4, SLC43A2, SLC51B, SLC5A3, SLC5A9, SLC6A1, SLC6A12, SLC7A2, SLC7A4, SLC7A8, SLC9A4, SLCO1A2, SLCO4C1, SLFNL1, SLIT3, SLITRK6, SMAD6, SMIM10, SMIM3, SMOC2, SMOX, SMURF2, SNAI1, SNAI2, SNAPC1, SNTB1, SOAT2, SORCS2, SORL1, SOX4, SOX8, SOX9, SPAG5, SPARCL1, SPHK1, SPINT1, SPRED2, SPRED3, SPRY4, SPSB4, SPTB, SPX, SQLE, SSBP3, SSC5D, ST14, ST3GAL1, ST3GAL2, ST6GAL2, ST6GALNAC3, ST6GALNAC6, ST8SIA3, STAC, STAC2, STAR, STARD13, STARD4, STAT1, STC2, STIMATE-MUSTN1, STK32B, STK33, STRA6, STUM, STX1A, SUGCT, SULT1B1, SUSD4, SVEP1, SYDE2, SYN1, SYNC, SYNDIG1L, SYNE1, SYNPO, SYNPO2, SYP, SYT1, SYT15, SYT16, SYT5, SYT7, TAGLN, TAGLN3, TAL2, TBATA, TBX21, TBX3, TBXAS1, TCF7, TCHH, TCIM, TCN1, TDO2, TDRD1, TDRD6, TENT5B, TESMIN, TET3, TFPI2, TFRC, TGFB1, TGFB3, TGFBR3, TGM1, THBS1, THSD7B, THY1, TIAM1, TIE1, TIMP1, TINAGL1, TIPE3, TK1, TLE3, TLE4, TLL1, TLR4, TM4SF1, TM4SF18, TM4SF4, TMC1, TMCC3, TMEM100, TMEM106C, TMEM130, TMEM139, TMEM154, TMEM158, TMEM163, TMEM178B, TMEM237, TMEM26, TMEM270, TMEM38A, TMEM40, TMEM51, TMEM91, TMEM97, TMPRSS7, TMSB15A, TNFRSF11B, TNFRSF4, TNFSF11, TNFSF18, TNN, TNNC1, TNNT2, TNS1, TNS2, TOP2A, TOX, TPBGL, TPM1, TPX2, TRARG1, TREH, TRIB1, TRIL, TRIM29, TRIM37, TRIM59, TRIM67, TRIM9, TRMT9B, TRPC3, TRPC4, TRPC6, TSC22D1, TSC22D3, TSKU, TSPAN15, TSPAN8, TTPA, TTYH2, TUB, TUBA4A, TUBB2B, TUBB3, TUFT1, TXNDC16, TXNRD1, UGCG, UNC13A, UNC5B, UPK3B, USP53, UTS2B, VASH1, VCAN, VDR, VEGFA, VGLL3, VPS13A, VSNL1, WARS1, WEE1, WFDC10B, WNT2, WNT7A, XCL2, XYLT1, ZAP70, ZBED2, ZDHHC23, ZMYND15, ZNF33B, ZNF366, ZNF385A, ZNF396, ZNF469, ZNF474, ZNF697, ZNF703, ZWINT

Column: 40478_2023_1677_MOESM1_ESM.xlsx-Sheet1-Gene_refGene
Caption: 84.4% of all the identified driver mutations were preserved in the patient-derived spheroids, with **1**  Additional file 1. All driver mutations in matched spheroids and tissues
Genes (16): AKT1, APC, ATM, BRCA2, BRIP1, EGFR, ERBB2, MET, NF2, PALB2, PIK3C2B, PREX2, RAD51C, SMO, TRAF7, VHL
